Paper: PMC13582898
Gene lists read by software from the paper's tables and supplementary files (Rummagene). Names were converted to human gene symbols, whatever the organism studied; row order is not kept.

Column: 41467_2026_77423_MOESM6_ESM.xlsx-Fig_3e-Source_Data; 41467_2026_77423_MOESM6_ESM.xlsx-Fig_S3-Source_Data
Genes (20): CYP51A1, DHCR24, DHCR7, EBP, FDFT1, FDPS, HMGCR, HSD17B7, IDI1, LBR, LDLR, LSS, MSMO1, MVD, MVK, NSDHL, PMVK, SC5D, SQLE, TM7SF2
